Paper: PMC8595833
Gene lists read by software from the paper's tables and supplementary files (Rummagene). Names were converted to human gene symbols, whatever the organism studied; row order is not kept.

Column: DataSheet_1.xlsx-OA-Unnamed_2
Caption: used a computational biology approach to integrate these individual axes ( Figure 1A ; **Supplementary Table 1**)  Click here for additional data file
Genes (38): DNMT3A, PIK3R1, MMP13, SYVN1, FFAR4, KLF4, TGFBR2, CCND1, BCL2, TCF4, SMAD3, TIMP2, GRN, H3-3B, BCL2L13, AKT1, NFKB1, HRAS, PTEN, IL17A, TGFB1, MTOR, TLR4, KDM5C, ITGA6, FGFR1, SOX4, SOX5, ADAMTS5, SOX8, MYD88, CCN2, DUSP4, SP1, FOXO1, SPP1, SMAD2, TRAF3

Column: DataSheet_1.xlsx-RA-Unnamed_2
Caption: used a computational biology approach to integrate these individual axes ( Figure 1A ; **Supplementary Table 1**)  Click here for additional data file
Genes (12): YY1, AKT1, THBS2, DKK1, PON1, IL15, SIRT1, SOCS1, SCUBE2, MTOR, TLR2, MDM2
